Source: Rummagene, which extracts columns of genes from supplementary tables. Genes are given as human symbols even where the study used another organism, and not in the table's order.

Genes (50): AGFG2, ALDH1L2, ALKAL1, ASPSCR1, BABAM2, BLVRA, C6orf136, CCDC63, CDK6, COX8A, CYP27C1, DEMA1, DMRT3, DROSHA, EBF3, FOS, FZD10, GET4, GSG1L, GULP1, HDAC2, HOXA6, HS6ST1, KLHL29, MECOM, MELTF, MMP9, MRPS22, MSI2, NPTX1, OR2C3, PAK1, PLA2G2A, PLEKHG1, PLEKHG3, PON3, PPP1R9A, RERE, RREB1, SELENOP, SLC9A3, SNTB1, STMN2, SURF6, TMEM196, TRA2B, TTC9, VWDE, WNT9A, ZHX2
Column: v1.xml-Table_3-Symbol

Genes (21): CDK6, DEMA1, ENPP5, FOXI2, GRID2, HOXB3, HOXC4, LDAH, NHSL1, NKAIN3, PON3, PREX2, RGS17, SALL3, SGK1, SLITRK3, STK32A, STK33, SVIP, TMEM178A, VWC2
Column: v1.xml-Table_4-Gene

Paper: PMC4100249
